Paper: PMC12173411
Gene lists read by software from the paper's tables and supplementary files (Rummagene). Names were converted to human gene symbols, whatever the organism studied; row order is not kept.

Column: ppat.1013228.s001.xlsx-DEG_p0_05log2FC1-geneid
Genes (670): ABCB1, ABCD1, ABTB3, ACP3, ACRBP, ACTN1, ADAM12, ADAM28, ADAP2, ADGRE1, ADGRE2, ADGRE3, ADM, ADORA2B, AFF3, AGAP1, AIF1, AK5, AKAP12, AKAP5, AKR1C3, ALDH2, ALDH3B1, ALOX5, ALPK1, ANK1, ANKRD28, ANKRD35, ANKRD55, ANKS6, ANLN, ANPEP, APOBEC3A, AQP3, AQP9, ARHGAP31, ARHGEF11, ARL14EPL, ARMCX1, ARRDC4, ARVCF, ASB12, ASB13, ASB2, ASGR2, ATAD3C, ATP1B1, ATP6V0A1, AURKB, B3GALT2, B3GNT8, BACE2, BANK1, BASP1, BATF3, BCL11A, BEST1, BHLHE40, BHLHE41, BLK, BLNK, BNC2, BRCA1, BSPRY, BST1, BTK, C12orf42, C19orf38, C19orf81, C1QA, C1QB, C1orf54, C22orf15, C2CD4D, C5AR1, C6orf52, CA2, CA6, CA8, CABP4, CACNA2D3, CALHM6, CALML4, CARD9, CARMIL1, CASP10, CASS4, CATSPERE, CCDC136, CCL20, CCL22, CCL4L2, CCNB1, CCNB2, CCND1, CCNF, CCNG2, CCR1, CCR2, CD14, CD163, CD180, CD19, CD1B, CD1C, CD1D, CD1E, CD22, CD248, CD300C, CD300E, CD300LB, CD300LF, CD302, CD33, CD36, CD4, CD40LG, CD79A, CD9, CDA, CDCA8, CDH23, CDHR3, CDK14, CDKN1A, CDKN1C, CDKN3, CEACAM4, CEBPA, CEBPD, CENPP, CENPW, CEP55, CES1, CFD, CFL2, CFP, CHD7, CHI3L2, CHST13, CHST15, CHST2, CKAP2L, CKAP4, CKB, CLC, CLEC10A, CLEC12A, CLEC4A, CLEC4C, CLEC4E, CLEC4F, CLEC7A, CLEC9A, CLIC2, CLIC4, CLIC5, CLSPN, CMC1, CMTM8, CNR2, COL6A1, COLQ, CPA3, CPA5, CPED1, CPNE5, CPNE7, CPVL, CR1, CR2, CREB5, CRIP3, CRTAM, CSF1R, CSF2RB, CSF3R, CSGALNACT1, CST3, CSTA, CTSH, CTSL, CXCL16, CXCL8, CYBB, CYBRD1, CYFIP1, CYP2S1, CYP4F22, CYSLTR1, DAPP1, DEFA3, DEGS2, DEPP1, DERL3, DHRS9, DNAI3, DOCK5, DOK3, DPP4, DSE, DTHD1, DTL, DUSP16, DUSP4, DUSP6, DUSP7, E2F2, EBI3, ECHDC3, EEPD1, EFHC2, ENC1, EPHA1, EPS8, EREG, ESAM, F13A1, FAAH, FAM241A, FAM43A, FAM50B, FBLN2, FBP1, FBXO27, FCAR, FCER1A, FCER1G, FCGR1A, FCGR2A, FCN1, FCRL2, FCRL3, FCRL5, FCRLA, FES, FFAR2, FGD2, FGL2, FLT3, FLT4, FOLR3, FOXM1, FPR1, FPR2, FRMD4B, FSD1, FURIN, G0S2, GABBR1, GADD45G, GAPT, GFI1B, GINS2, GNA15, GNAI1, GNAQ, GNG7, GPAT3, GPBAR1, GPR150, GPR27, GPR35, GPR82, GPRC5D, H1-0, H2AC16, HACD1, HBEGF, HCAR2, HCAR3, HCK, HDC, HES4, HHEX, HJURP, HK3, HLA-DOB, HLX, HMMR, HOXA5, HOXA9, HPCAL4, HPGD, HRH2, IDO1, IFI30, IFNGR2, IFT140, IGF1R, IGFBP6, IGFBP7, IGLL5, IGSF6, IL10, IL12RB2, IL13RA1, IL18, IL18RAP, IL1B, IL1RN, IL23A, IL23R, IL4, IL4I1, IL7R, INPP5A, INSL6, INSR, IRAK3, IRF5, IRF8, IRS2, ITM2C, JAML, JCHAIN, JUP, KCNN3, KCNQ1, KCNQ5, KCNRG, KCTD3, KDSR, KIAA1671, KIF15, KIF20A, KIF5C, KLF11, KLF4, KLF5, KLF7, KLHDC10, KLRB1, KMO, KNL1, KRT23, KYNU, LACC1, LAIR2, LAMP5, LAPTM4B, LATS2, LFNG, LGALS2, LGALS3, LILRA1, LILRA2, LILRA4, LILRA5, LILRA6, LILRB2, LILRB3, LILRB4, LMO2, LOC102724428, LONRF3, LPCAT2, LRG1, LRRC25, LRRK2, LRRN3, LST1, LTB, LTBR, LTK, LY86, LYL1, LYN, LYPD2, LYZ, MAFB, MARCHF1, MARCKS, MARCO, MARVELD1, MATN2, MB21D2, MCTP1, ME1, MEF2C, MEOX1, MEST, MGLL, MGST1, MILR1, MKI67, MND1, MNDA, MPEG1, MPO, MRM1, MS4A14, MS4A2, MS4A3, MS4A4A, MS4A4E, MS4A6A, MS4A7, MTFR2, MTMR11, MYC, MYCL, MYO1D, MZB1, N4BP3, NCAM1, NCF1, NCF2, NCR1, NCR3, NECTIN1, NEFL, NEIL3, NEO1, NEURL1, NFAM1, NFE2, NFKBIZ, NIBAN3, NINJ2, NLRC4, NME9, NMU, NOG, NR1D1, NR4A1, NRCAM, NREP, NRIP1, NT5DC4, NTN4, OLIG1, OR52N4, OSCAR, OSGIN1, OSM, OTOF, P2RX1, P2RY13, P2RY14, P2RY2, P2RY6, PADI4, PAPSS2, PARM1, PCLAF, PCSK5, PDE8A, PDIA5, PDK4, PDLIM1, PEX11A, PFKFB3, PHACTR1, PHYHD1, PI16, PID1, PIF1, PIK3R6, PILRA, PKIB, PLAUR, PLB1, PLBD1, PLCB1, PLCG2, PLD1, PLD4, PLD6, PLK1, PLK2, PLPP2, PLPPR2, PLS3, PLXDC2, PLXNB2, PLXND1, PNOC, PP2D1, PPARGC1B, PPM1J, PPP1R14A, PPP1R2C, PRAM1, PRCD, PRKAR2B, PROCR, PTAFR, PTGIR, PTGS1, PTGS2, PTX3, PYGL, RAB31, RAB32, RAD54L, RALGPS2, RARG, RBM47, RBP7, RCAN3, RETN, RFX2, RGMB, RGS18, RHEX, RIN1, RNASE2, RNF144B, RNF207, ROR2, RORC, RPRM, RPS6KA2, RTN1, RUBCNL, RUNX2, S100A12, S100A8, S100A9, S100B, S100Z, SACK1D, SAMD12, SATB1, SCART1, SCGB3A1, SCGB3A2, SCIMP, SCML1, SCNN1D, SCRN1, SDC1, SDCBP2, SECTM1, SERPINA1, SERPINF1, SERPING1, SETD7, SFRP5, SGCD, SGK1, SH2B2, SH3RF1, SHTN1, SIDT2, SIGLEC10, SIGLEC9, SIRPB1, SIRPB2, SLC11A1, SLC16A3, SLC17A3, SLC18A2, SLC1A7, SLC24A4, SLC2A5, SLC31A2, SLC40A1, SLC43A2, SLC46A2, SLC49A3, SLC4A10, SLC7A5, SLC7A7, SLCO4A1, SMARCD3, SMIM43, SMPDL3A, SNCA, SNED1, SNTG2, SNX9, SORT1, SOX4, SPART, SPC24, SPI1, SPIB, SPINT2, SPON1, SPRY1, SPSB1, SPTSSB, ST14, ST3GAL6, ST6GALNAC2, ST8SIA1, STAP1, SULF2, SUSD4, SYK, SYNJ2, TACSTD2, TAGLN, TAMALIN, TANC2, TASL, TBC1D8, TBXAS1, TCF4, TCL1A, TCN2, TIAM1, TIGIT, TIMD4, TIMP1, TLE1, TLR2, TLR4, TLR7, TLR8, TMEM164, TMEM170B, TMEM176A, TMEM176B, TMEM273, TMIGD2, TNFAIP2, TNFAIP3, TNFRSF10C, TNFRSF13B, TNFRSF17, TNFRSF18, TNFRSF25, TNFRSF9, TNFSF13, TNFSF13B, TNNI2, TOB1, TOMM20L, TPBG, TPM2, TPPP3, TREM1, TRIQK, TROAP, TSPAN15, TTC24, TTK, TUBB4A, TXK, TXNDC5, TYROBP, UBE2E2, UNC93B1, VANGL1, VCAM1, VCAN, VIPR1, VMO1, VNN1, VPREB3, WDFY2, WDFY4, WDR86, WNT11, XCL2, ZBTB16, ZBTB32, ZDBF2, ZDHHC1, ZNF366, ZNF385A, ZNF516, ZNF577, ZNF683, ZNF738, ZNRF1

Column: ppat.1013228.s001.xlsx-DEG_p0_05log2FC1-symbol
Genes (670): ABCB1, ABCD1, ABTB3, ACP3, ACRBP, ACTN1, ADAM12, ADAM28, ADAP2, ADGRE1, ADGRE2, ADGRE3, ADM, ADORA2B, AFF3, AGAP1, AIF1, AK5, AKAP12, AKAP5, AKR1C3, ALDH2, ALDH3B1, ALOX5, ALPK1, ANK1, ANKRD28, ANKRD35, ANKRD55, ANKS6, ANLN, ANPEP, APOBEC3A, AQP3, AQP9, ARHGAP31, ARHGEF11, ARL14EPL, ARMCX1, ARRDC4, ARVCF, ASB12, ASB13, ASB2, ASGR2, ATAD3C, ATP1B1, ATP6V0A1, AURKB, B3GALT2, B3GNT8, BACE2, BANK1, BASP1, BATF3, BCL11A, BEST1, BHLHE40, BHLHE41, BLK, BLNK, BNC2, BRCA1, BSPRY, BST1, BTK, C12orf42, C19orf38, C19orf81, C1QA, C1QB, C1orf54, C22orf15, C2CD4D, C5AR1, C6orf52, CA2, CA6, CA8, CABP4, CACNA2D3, CALHM6, CALML4, CARD9, CARMIL1, CASP10, CASS4, CATSPERE, CCDC136, CCL20, CCL22, CCL4L1, CCNB1, CCNB2, CCND1, CCNF, CCNG2, CCR1, CCR2, CCR6, CD14, CD163, CD180, CD19, CD1B, CD1C, CD1D, CD1E, CD22, CD248, CD300C, CD300E, CD300LB, CD300LF, CD302, CD33, CD36, CD4, CD40LG, CD79A, CD9, CDA, CDCA8, CDH23, CDHR3, CDK14, CDKN1A, CDKN1C, CDKN3, CEACAM4, CEBPA, CEBPD, CENPP, CENPW, CEP55, CES1, CFD, CFL2, CFP, CHD7, CHI3L2, CHST13, CHST15, CHST2, CKAP2L, CKAP4, CKB, CLC, CLEC10A, CLEC12A, CLEC4A, CLEC4C, CLEC4E, CLEC4F, CLEC7A, CLEC9A, CLIC2, CLIC4, CLIC5, CLSPN, CMC1, CMTM8, CNR2, COL6A1, COLQ, CPA3, CPA5, CPED1, CPNE5, CPNE7, CPVL, CR1, CR2, CREB5, CRIP3, CRTAM, CSF1R, CSF2RB, CSF3R, CSGALNACT1, CST3, CSTA, CTSH, CTSL, CXCL16, CXCL8, CYBB, CYBRD1, CYFIP1, CYP2S1, CYP4F22, CYSLTR1, DAPP1, DEFA3, DEGS2, DEPP1, DERL3, DHFR, DHRS9, DNAI3, DOCK5, DOK3, DPP4, DSE, DTHD1, DTL, DUSP16, DUSP4, DUSP6, DUSP7, E2F2, EBI3, ECHDC3, EEPD1, EFHC2, ENC1, EPHA1, EPS8, EREG, ESAM, F13A1, FAAH, FAM241A, FAM43A, FAM50B, FBLN2, FBP1, FBXO27, FCAR, FCER1A, FCER1G, FCGR1A, FCGR2A, FCN1, FCRL2, FCRL3, FCRL5, FCRLA, FES, FFAR2, FGD2, FGL2, FLT3, FLT4, FOLR3, FOXM1, FPR1, FPR2, FRMD4B, FSD1, FURIN, G0S2, GABBR1, GADD45G, GAPT, GFI1B, GINS2, GNA15, GNAI1, GNAQ, GNG7, GPBAR1, GPR150, GPR27, GPR35, GPR82, GPRC5D, H1-0, H2AC16, HACD1, HBEGF, HCAR2, HCAR3, HCK, HDC, HES4, HHEX, HJURP, HK3, HLA-DOB, HLX, HMMR, HOXA5, HOXA9, HPCAL4, HPGD, HRH2, IDO1, IFI30, IFNGR2, IFT140, IGF1R, IGFBP6, IGFBP7, IGLL5, IGSF6, IL10, IL12RB2, IL13RA1, IL18, IL18RAP, IL1B, IL1RN, IL23A, IL23R, IL4, IL4I1, IL7R, INPP5A, INSL6, INSR, IRAK3, IRF5, IRF8, IRS2, ITM2C, JAML, JCHAIN, JUP, KCNN3, KCNQ1, KCNQ5, KCNRG, KCTD3, KDSR, KIAA1671, KIF15, KIF20A, KIF5C, KLF11, KLF4, KLF5, KLF7, KLHDC10, KLRB1, KMO, KNL1, KRT23, KYNU, LACC1, LAIR2, LAMP5, LAPTM4B, LATS2, LFNG, LGALS2, LGALS3, LILRA1, LILRA2, LILRA4, LILRA5, LILRA6, LILRB2, LILRB3, LILRB4, LMO2, LONRF3, LPCAT2, LRG1, LRRC25, LRRK2, LRRN3, LST1, LTB, LTBR, LTK, LY86, LYL1, LYN, LYPD2, LYZ, MAFB, MARCHF1, MARCKS, MARCO, MARVELD1, MATN2, MB21D2, MCTP1, ME1, MEF2C, MEOX1, MEST, MGLL, MGST1, MILR1, MKI67, MND1, MNDA, MPEG1, MPO, MRM1, MS4A14, MS4A2, MS4A3, MS4A4A, MS4A4E, MS4A6A, MS4A7, MTFR2, MTMR11, MYC, MYCL, MYO1D, MZB1, N4BP3, NCAM1, NCF1, NCF2, NCR1, NCR3, NECTIN1, NEFL, NEIL3, NEO1, NEURL1, NFAM1, NFE2, NFKBIZ, NIBAN3, NINJ2, NLRC4, NME9, NMU, NOG, NR1D1, NR4A1, NRCAM, NREP, NRIP1, NT5DC4, NTN4, OLIG1, OR52N4, OSCAR, OSGIN1, OSM, OTOF, P2RX1, P2RY13, P2RY14, P2RY2, P2RY6, PADI4, PAPSS2, PARM1, PCLAF, PCSK5, PDE8A, PDIA5, PDK4, PDLIM1, PEX11A, PFKFB3, PHACTR1, PHYHD1, PI16, PID1, PIF1, PIK3R6, PILRA, PKIB, PLAUR, PLB1, PLBD1, PLCB1, PLCG2, PLD1, PLD4, PLD6, PLK1, PLK2, PLPP2, PLPPR2, PLS3, PLXDC2, PLXNB2, PLXND1, PNOC, PP2D1, PPARGC1B, PPM1J, PPP1R14A, PPP1R2C, PRAM1, PRCD, PRKAR2B, PROCR, PTAFR, PTGIR, PTGS1, PTGS2, PTX3, PYGL, RAB31, RAB32, RAD54L, RALGPS2, RARG, RBM47, RBP7, RCAN3, RETN, RFX2, RGMB, RGS18, RHEX, RIN1, RNASE2, RNF144B, RNF207, ROR2, RORC, RPRM, RPS6KA2, RTN1, RUBCNL, RUNX2, S100A12, S100A8, S100A9, S100B, S100Z, SACK1D, SAMD12, SATB1, SCART1, SCGB3A1, SCGB3A2, SCIMP, SCML1, SCNN1D, SCRN1, SDC1, SDCBP2, SECTM1, SERPINA1, SERPINF1, SERPING1, SETD7, SFRP5, SGCD, SGK1, SH2B2, SH3RF1, SHTN1, SIDT2, SIGLEC10, SIGLEC9, SIRPB1, SIRPB2, SLC11A1, SLC16A3, SLC17A3, SLC18A2, SLC1A7, SLC24A4, SLC2A5, SLC31A2, SLC40A1, SLC43A2, SLC46A2, SLC49A3, SLC4A10, SLC7A5, SLC7A7, SLCO4A1, SMARCD3, SMIM43, SMPDL3A, SNCA, SNED1, SNTG2, SNX9, SORT1, SOX4, SPART, SPC24, SPI1, SPIB, SPINT2, SPON1, SPRY1, SPSB1, SPTSSB, ST14, ST3GAL6, ST6GALNAC2, ST8SIA1, STAP1, SULF2, SUSD4, SYK, SYNJ2, TACSTD2, TAGLN, TAMALIN, TANC2, TASL, TBC1D8, TBXAS1, TCF4, TCL1A, TCN2, TIAM1, TIGIT, TIMD4, TIMP1, TLE1, TLR2, TLR4, TLR7, TLR8, TMEM164, TMEM170B, TMEM176A, TMEM176B, TMEM273, TMIGD2, TNFAIP2, TNFAIP3, TNFRSF10C, TNFRSF13B, TNFRSF17, TNFRSF18, TNFRSF25, TNFRSF9, TNFSF13, TNFSF13B, TNNI2, TOB1, TOMM20L, TPBG, TPM2, TPPP3, TREM1, TRIQK, TROAP, TSPAN15, TTC24, TTK, TUBB4A, TXK, TXNDC5, TYROBP, UBE2E2, UNC93B1, VANGL1, VCAM1, VCAN, VIPR1, VMO1, VNN1, VPREB3, WDFY2, WDFY4, WDR86, WNT11, XCL2, ZBTB16, ZBTB32, ZDBF2, ZDHHC1, ZNF366, ZNF385A, ZNF516, ZNF577, ZNF683, ZNF738, ZNRF1

Column: ppat.1013228.s002.xlsx-DEG_p0_05log2FC1-geneid; ppat.1013228.s004.xlsx-DEG_p0_05log2FC1-geneid
Genes (1248): ABCB9, ABHD17C, ABI3, ABLIM1, ABLIM2, ABTB3, ACER1, ACOT4, ACRBP, ACSL6, ACSM3, ACSS2, ACTA2, ACTN1, ACVR1B, ACY3, ADAM19, ADAM9, ADAMTS6, ADAP1, ADAP2, ADCY3, ADGRE1, ADGRE2, ADGRE3, ADGRG1, ADGRG5, ADM, ADORA2B, ADPRM, ADTRP, AFF3, AGBL3, AGMAT, AHSP, AIF1, AJM1, AK5, AKAP12, AKAP5, AKR1C3, ALAS2, ALCAM, ALDH2, ALOX5, ALPK1, ANK1, ANKLE1, ANKRD22, ANKRD31, ANKRD35, ANKRD55, ANO9, ANPEP, ANXA4, AOAH, APMAP, APOBEC3A, APOBEC3B, APOBEC3C, APOBEC3G, APOBEC3H, APP, AQP3, AQP9, AREG, ARHGAP18, ARHGEF11, ARHGEF12, ARHGEF4, ARHGEF40, ARL11, ARMCX1, ARMCX4, ARMH1, ARPC5L, ARVCF, ASB13, ASCL2, ASGR2, ASIC1, ATAD3C, ATF7IP2, ATG9B, ATL1, ATP1A3, ATP6V0A1, ATP8B3, AUTS2, AVEN, AZU1, B3GNT7, B3GNT8, BACE2, BACH2, BAIAP2, BANK1, BASP1, BATF3, BCAR3, BCL11A, BCL2, BCL7A, BEND5, BEST1, BEX1, BEX2, BEX3, BEX5, BFSP1, BHLHE41, BIK, BIRC7, BLK, BLNK, BNC2, BOK, BSPRY, BST1, BTBD19, BTK, BTLA, BUB1, C12orf75, C19orf38, C19orf81, C19orf84, C1QA, C1QB, C1orf21, C1orf216, C5AR1, C9orf72, CA13, CA2, CA6, CA8, CABP4, CACNA2D3, CALML4, CAMK4, CAPG, CARD9, CARMIL1, CARMIL3, CASP5, CATSPER1, CAV1, CBR3, CCDC106, CCDC141, CCDC74A, CCDC88A, CCIN, CCL20, CCL3, CCL3L3, CCL4, CCL4L2, CCL5, CCNA1, CCND1, CCNE1, CCNI2, CCR10, CCR2, CCR3, CCR7, CD14, CD160, CD163, CD180, CD19, CD1B, CD1C, CD1D, CD1E, CD200, CD200R1, CD22, CD244, CD248, CD27, CD28, CD300A, CD300E, CD300LF, CD302, CD33, CD36, CD4, CD40LG, CD55, CD58, CD63, CD79A, CD80, CD86, CD9, CDA, CDC42EP4, CDC50B, CDCA2, CDCA7L, CDH23, CDHR3, CDK14, CDK5R1, CDKN1A, CEACAM1, CEACAM3, CEACAM4, CEACAM8, CELA1, CEP126, CEP68, CEP78, CERCAM, CERS6, CES1, CFD, CFH, CFP, CHI3L2, CHML, CHMP7, CHN2, CHRNE, CHST10, CHST12, CHST13, CHST15, CHST2, CIMAP2, CITED4, CKAP4, CKB, CLC, CLCF1, CLEC10A, CLEC11A, CLEC12A, CLEC4A, CLEC4C, CLEC4D, CLEC4E, CLEC7A, CLIC2, CLIC3, CLIC4, CLMB, CLN5, CLSTN3, CMC1, CMKLR1, CMTM8, CNKSR1, CNKSR2, CNN3, COCH, COL18A1, COL6A1, COL9A2, COLGALT2, COPZ2, COTL1, CPA3, CPA5, CPED1, CPNE2, CPNE5, CPNE7, CPVL, CR1, CR2, CRB3, CREB5, CREG1, CRIM1, CRIP3, CSF1, CSF1R, CSF2RB, CSF3R, CSGALNACT1, CST3, CST7, CSTA, CTBP2, CTSH, CTSL, CTSW, CX3CR1, CXCL10, CXCL16, CXCL2, CXCL8, CXXC5, CYBB, CYFIP1, CYP2S1, CYRIA, CYTH3, DAB2, DAPP1, DBNDD1, DCHS1, DCLRE1A, DEFA3, DEGS2, DENND5A, DENND6B, DEPDC7, DEPP1, DEPTOR, DERL3, DGKA, DGKQ, DHCR24, DHRS9, DIXDC1, DMKN, DMXL2, DNAI3, DNMT3A, DNPH1, DOK2, DOK3, DPCD, DPP4, DPY19L1, DRAXIN, DSC1, DSCC1, DSEL, DTHD1, DUSP3, DUSP6, DYNLT4, EAF2, EBI3, ECHDC3, ECRG4, EDAR, EEIG1, EEPD1, EFHD2, EFNA5, EGR1, EIF4EBP3, ELL2, ELOVL4, ENC1, ENHO, ENPP4, ENPP5, ENTPD1, EOMES, EPB41L4A, EPDR1, EPHA1, EPHB6, EPHX1, EPHX2, EPS8, ERBB2, EREG, ESAM, ETFBKMT, ETS2, F13A1, F2R, F8, FAAH, FAAH2, FADS1, FADS2, FAM117B, FAM153A, FAM174B, FAM229B, FAM241A, FAM241B, FASLG, FBLN2, FBP1, FBXL16, FBXL22, FCAR, FCER1A, FCER2, FCGR1A, FCGR2A, FCGR3A, FCGRT, FCN1, FCRL1, FCRL2, FCRL3, FCRL5, FCRL6, FCRLA, FCRLB, FEZ1, FFAR2, FGD2, FGFBP2, FGR, FHIT, FHL1, FHL3, FKBP1B, FLNB, FLT3, FLT4, FMO5, FOS, FOSL1, FOXD2, FOXRED2, FPR1, FPR2, FTCDNL1, FXYD2, FYN, G0S2, GAB2, GADD45G, GAL3ST4, GALNT3, GAPT, GAS6, GAS7, GATA1, GATA2, GATA6, GCA, GCNT1, GCNT4, GCSAML, GFI1, GFI1B, GFOD1, GHRL, GJB6, GK5, GLB1L2, GMPR, GNA15, GNAI1, GNAL, GNAQ, GNB4, GNG7, GNG8, GNGT2, GNLY, GNPTAB, GOLM1, GP5, GPAT3, GPBAR1, GPR141, GPR155, GPR160, GPR34, GPR68, GPRASP1, GPRC5D, GPX1, GRAMD1A, GRAP, GSAP, GSTM2, GSTZ1, GZMA, GZMB, GZMH, H1-0, H4C1, H4C2, HAAO, HAL, HAPLN3, HAVCR1, HBA1, HBA2, HBB, HBD, HBEGF, HCAR2, HCAR3, HCK, HDC, HEBP1, HEG1, HEMGN, HES1, HES4, HES6, HGF, HID1, HIVEP1, HK3, HLA-DOA, HLX, HMGB3, HOOK1, HOPX, HOXA5, HP, HPCAL4, HPGD, HPGDS, HRH2, HRH4, HSBP1L1, HSD3B7, ID1, ID3, IFI30, IFNG, IFNGR2, IFNL1, IFT140, IFTAP, IGF1R, IGFBP6, IGFBP7, IGLL5, IGSF22, IGSF6, IKZF2, IL10, IL13RA1, IL1B, IL1RN, IL23A, IL23R, IL2RB, IL4I1, IL6, IL6R, IL6ST, IL7R, IMPA2, INF2, INPP5A, INSL3, INSR, IRAK3, IRS2, ITGA2B, ITGA6, ITGAD, ITGAM, ITM2C, JAKMIP1, JAKMIP2, JAML, JAZF1, JCHAIN, JUNB, JUP, KANK3, KAT2A, KCNH3, KCNK6, KCNN3, KCNQ1, KCTD3, KDELR3, KDF1, KHDC1, KIAA1671, KIF21A, KIFC3, KIR2DL1, KIR2DL3, KIR2DL4, KIR2DS4, KIR3DL1, KIR3DL2, KLF4, KLF5, KLF7, KLHL3, KLHL6, KLRC2, KLRC3, KLRC4, KLRD1, KLRF1, KLRG1, KMO, L3MBTL4, LAG3, LAIR2, LAMP3, LAMP5, LAPTM4B, LATS2, LDLRAP1, LEF1, LGALS2, LGALS3BP, LGALS9B, LGMN, LGR6, LILRA1, LILRA2, LILRA4, LILRA5, LILRA6, LILRB1, LILRB2, LILRB3, LILRB4, LIM2, LIMK1, LIMS2, LINGO2, LIPN, LIPT2, LLGL2, LMO2, LMO7, LOC102724428, LONRF1, LPCAT1, LPCAT2, LRG1, LRRC25, LRRC43, LRRC75B, LRRK2, LRRN3, LSR, LSS, LST1, LTB, LTBR, LTK, LY86, LY96, LYL1, LYPD2, LYPD3, LYPD6B, LYZ, LZTS3, MAFB, MAL, MAML2, MAN1C1, MANEAL, MAP10, MARCHF1, MARCHF3, MARCKS, MARCO, MARVELD1, MAST4, MATCAP2, MATK, MB21D2, MBOAT4, MCEMP1, MCTP1, MCTP2, ME1, MEF2C, MEGF6, MEST, METAP1D, MFGE8, MFSD12, MFSD2A, MGLL, MGST1, MICU3, MID1IP1, MID2, MILR1, MINDY1, MISP3, MIXL1, MLC1, MLF1, MLXIP, MMD, MMP28, MNDA, MNT, MORN4, MPEG1, MRPL10, MS4A1, MS4A14, MS4A2, MS4A3, MS4A4A, MS4A4E, MS4A6A, MS4A7, MSC, MT3, MTMR11, MXRA7, MXRA8, MYB, MYBL1, MYBL2, MYC, MYCL, MYO15B, MYO3B, MYO6, MZB1, N4BP3, NAMPT, NAP1L3, NBPF15, NCALD, NCAM1, NCF1, NCF2, NCF4, NCR1, NDFIP2, NDRG2, NECTIN1, NELL2, NEURL1, NFAM1, NFE2, NFKBIZ, NIBAN3, NIPSNAP3B, NKG7, NKX3-1, NLRC4, NLRP3, NLRP6, NLRP7, NME8, NME9, NMNAT3, NMU, NMUR1, NOG, NPM3, NPW, NQO1, NR3C2, NR4A1, NRCAM, NREP, NRIP1, NT5DC2, NT5DC4, NT5E, NTN4, NUAK2, NUDT11, NUPR2, OAF, OLIG1, OPRL1, OSBPL10, OSBPL1A, OSBPL5, OSM, OTOF, OTUD1, OVGP1, OXNAD1, OXT, P2RX1, P2RX5, P2RY13, P2RY14, P2RY2, P2RY6, PADI4, PAG1, PAICS, PALLD, PAM, PAQR7, PARM1, PASK, PATJ, PATL2, PCDH1, PCED1B, PCSK1N, PCSK5, PCYOX1L, PDE3B, PDE4A, PDGFD, PDGFRB, PDIA5, PDK1, PDLIM1, PF4, PFKFB4, PFN2, PGBDF, PGGHG, PGLYRP1, PGLYRP2, PHACTR1, PHGDH, PHLDA2, PHLDB2, PID1, PIF1, PIK3R3, PIK3R6, PILRA, PIM2, PJVK, PKIA, PKIB, PKIG, PLAAT3, PLAG1, PLAUR, PLB1, PLBD1, PLCG2, PLD4, PLD6, PLEK, PLEKHB1, PLEKHF1, PLEKHG4, PLK2, PLK3, PLPP1, PLPP2, PLTP, PLXDC2, PLXNB2, PMEPA1, PNOC, PODN, PODXL2, POFUT4, POU2AF1, POU2F2, PPARD, PPARGC1B, PPBP, PPFIBP2, PPM1J, PPM1L, PPP1R14A, PPP1R14B, PPP1R14C, PPP1R2C, PPP2R2B, PRAM1, PRCD, PRF1, PRKAR1B, PRKCA, PRKN, PRR5L, PRRG2, PRRT1, PRSS23, PRSS3, PRSS57, PTAFR, PTCRA, PTGDR, PTGDR2, PTGIR, PTGS2, PTMS, PTP4A3, PTPN12, PTPRK, PTPRM, PTX3, PYCR1, PYGL, PYHIN1, QPCT, RAB20, RAB27B, RAB31, RAB32, RAB38, RAB3GAP1, RAI2, RALGPS2, RAMP1, RAP1GAP2, RAP2A, RASD1, RASGEF1A, RASGEF1B, RASGRF2, RASGRP3, RASL11A, RASSF4, RBM11, RBM47, RBP7, RCAN2, RCAN3, RCBTB2, RCN3, RDH10, RDM1, REG4, REM2, RETN, RETREG1, REXO5, RFX2, RGCC, RGMB, RGS10, RGS16, RGS18, RGS3, RGS9, RHCE, RHEBL1, RHEX, RHOBTB3, RHOC, RHPN1, RIC3, RILP, RIN1, RMI2, RNASE2, RNASE6, RNF144B, RNF157, ROGDI, RORC, RPA4, RPL39L, RPRM, RPS6KL1, RTN1, RUBCNL, S100A12, S100A8, S100A9, S100B, S100P, S100Z, S1PR5, SAMD12, SAMD3, SATB1, SCARB1, SCD5, SCGB3A1, SCGB3A2, SCIMP, SCML1, SCNN1D, SCRN1, SDC1, SDR42E2, SECTM1, SELENON, SELL, SEMA4A, SERINC5, SERPINA1, SERPINF1, SERPING1, SERTAD3, SESN3, SETD7, SFRP5, SGCD, SGK1, SGPP2, SGSM1, SGTB, SH2B2, SH2D1A, SH2D1B, SH3BGR, SH3RF1, SHTN1, SIDT2, SIGLEC10, SIGLEC6, SIGLEC7, SIRPB1, SIRPB2, SKAP2, SLAMF6, SLAMF7, SLC11A1, SLC12A6, SLC14A1, SLC15A4, SLC16A10, SLC16A5, SLC18A2, SLC19A1, SLC1A7, SLC22A17, SLC24A4, SLC25A20, SLC2A5, SLC2A6, SLC31A2, SLC35G2, SLC40A1, SLC43A2, SLC46A2, SLC4A10, SLC4A4, SLC7A6, SLC7A7, SLC8B1, SLCO4A1, SLCO4C1, SMAGP, SMARCD3, SMCO4, SMIM24, SMKR1, SMOX, SMPD3, SMPDL3A, SNAI1, SNCA, SNED1, SNN, SNTG2, SNX9, SOAT2, SOCS3, SORT1, SOWAHD, SOX4, SPACA6, SPARC, SPART, SPI1, SPIB, SPIN3, SPINK2, SPINT1, SPINT2, SPMIP8, SPON1, SPON2, SPRY1, SREBF1, SSBP2, ST14, ST3GAL6, ST6GALNAC4, ST8SIA6, STK39, STOM, STRBP, STXBP1, STYK1, SUGCT, SULF2, SULT1A1, SUSD1, SUSD3, SUSD4, SYDE2, SYNGR1, SYNGR3, SYT11, TACC3, TAF4B, TASL, TBC1D4, TBC1D8, TBKBP1, TBX21, TBXA2R, TCEA3, TCEAL2, TCEAL9, TCF4, TCF7, TCL1A, TCN1, TEC, TEKTIP1, TESK1, TEX101, TEX12, TFR2, TGFBR3, TIAM1, TIGIT, TLCD1, TLR2, TLR3, TLR4, TLR5, TLR7, TM6SF1, TMCC3, TMEM121, TMEM123, TMEM14C, TMEM171, TMEM176A, TMEM176B, TMEM220, TMEM244, TMEM255A, TMEM273, TMEM38A, TMEM45B, TMEM8B, TMIGD2, TNFAIP2, TNFRSF10C, TNFRSF10D, TNFRSF13B, TNFRSF13C, TNFRSF17, TNFRSF25, TNFRSF8, TNFRSF9, TNFSF13, TNFSF13B, TNFSF14, TNFSF8, TNIP3, TNK1, TNNC1, TNNI2, TOGARAM2, TOP1MT, TOX, TOX2, TP53I11, TP53I3, TPBG, TPCN1, TPM2, TPPP3, TPRG1, TPST1, TRABD2A, TRAF3IP2, TREM1, TREML2, TRIB1, TRIP6, TRIQK, TSKS, TSPAN13, TSPAN15, TSPAN2, TSPAN33, TSPOAP1, TTC24, TTC38, TTC9, TUBB4A, TUBB6, TXNDC5, UBE2E2, UBE2F, UCHL1, UNC93B1, UPK3A, USP28, UTS2, VANGL1, VCAM1, VCAN, VIPR1, VIPR2, VIT, VMO1, VNN1, VPREB3, VSIG1, VSIG4, VSTM1, VSTM2B, WASF1, WDFY4, WEE1, WIPI1, WNT11, WNT7A, XCL1, XCL2, XPNPEP2, YPEL1, ZBED3, ZBTB18, ZBTB32, ZC2HC1A, ZDBF2, ZDHHC9, ZEB2, ZMYND12, ZNF101, ZNF134, ZNF165, ZNF256, ZNF273, ZNF28, ZNF347, ZNF35, ZNF365, ZNF385A, ZNF391, ZNF501, ZNF512B, ZNF516, ZNF518B, ZNF551, ZNF563, ZNF57, ZNF577, ZNF595, ZNF600, ZNF684, ZNF711, ZNF717, ZNF776, ZNF844, ZNRF1, ZP3, ZSCAN18, ZSCAN9, ZSWIM1

Column: ppat.1013228.s002.xlsx-DEG_p0_05log2FC1-symbol; ppat.1013228.s004.xlsx-DEG_p0_05log2FC1-symbol
Genes (1249): ABCB9, ABHD17C, ABI3, ABLIM1, ABLIM2, ABTB3, ACER1, ACOT4, ACRBP, ACSL6, ACSM3, ACSS2, ACTA2, ACTN1, ACVR1B, ACY3, ADAM19, ADAM9, ADAMTS6, ADAP1, ADAP2, ADCY3, ADGRE1, ADGRE2, ADGRE3, ADGRG1, ADGRG5, ADM, ADORA2B, ADPRM, ADTRP, AFF3, AGBL3, AGMAT, AHSP, AIF1, AJM1, AK5, AKAP12, AKAP5, AKR1C3, ALAS2, ALCAM, ALDH2, ALOX5, ALPK1, ANK1, ANKLE1, ANKRD22, ANKRD31, ANKRD35, ANKRD55, ANO9, ANPEP, ANXA4, AOAH, APMAP, APOBEC3A, APOBEC3B, APOBEC3C, APOBEC3G, APOBEC3H, APP, AQP3, AQP9, AREG, ARHGAP18, ARHGEF11, ARHGEF12, ARHGEF4, ARHGEF40, ARL11, ARMCX1, ARMCX4, ARMH1, ARPC5L, ARVCF, ASB13, ASCL2, ASGR2, ASIC1, ATAD3C, ATF7IP2, ATG9B, ATL1, ATP1A3, ATP6V0A1, ATP8B3, AUTS2, AVEN, AZU1, B3GNT7, B3GNT8, BACE2, BACH2, BAIAP2, BANK1, BASP1, BATF3, BCAR3, BCL11A, BCL2, BCL7A, BEND5, BEST1, BEX1, BEX2, BEX3, BEX5, BFSP1, BHLHE41, BIK, BIRC7, BLK, BLNK, BNC2, BOK, BSPRY, BST1, BTBD19, BTK, BTLA, BUB1, C12orf75, C19orf38, C19orf81, C19orf84, C1QA, C1QB, C1orf21, C1orf216, C2orf81, C5AR1, C9orf72, CA13, CA2, CA6, CA8, CABP4, CACNA2D3, CALML4, CAMK4, CAPG, CARD9, CARMIL1, CARMIL3, CASP5, CATSPER1, CAV1, CBR3, CCDC106, CCDC141, CCDC74A, CCDC88A, CCIN, CCL20, CCL3, CCL3L3, CCL4, CCL4L1, CCL5, CCNA1, CCND1, CCNE1, CCNI2, CCR10, CCR2, CCR3, CCR6, CCR7, CD14, CD160, CD163, CD180, CD19, CD1B, CD1C, CD1D, CD1E, CD200, CD200R1, CD22, CD244, CD248, CD27, CD28, CD300A, CD300E, CD300LF, CD302, CD33, CD36, CD4, CD40LG, CD55, CD58, CD63, CD79A, CD80, CD86, CD9, CDA, CDC42EP4, CDC50B, CDCA2, CDCA7L, CDH23, CDHR3, CDK14, CDK5R1, CDKN1A, CEACAM1, CEACAM3, CEACAM4, CEACAM8, CELA1, CEP126, CEP68, CEP78, CERCAM, CERS6, CES1, CFD, CFH, CFP, CHI3L2, CHML, CHMP7, CHN2, CHRNE, CHST10, CHST12, CHST13, CHST15, CHST2, CIMAP2, CITED4, CKAP4, CKB, CLC, CLCF1, CLEC10A, CLEC11A, CLEC12A, CLEC4A, CLEC4C, CLEC4D, CLEC4E, CLEC7A, CLIC2, CLIC3, CLIC4, CLMB, CLN5, CLSTN3, CMC1, CMKLR1, CMTM8, CNKSR1, CNKSR2, CNN3, COCH, COL18A1, COL6A1, COL9A2, COLGALT2, COPZ2, COTL1, CPA3, CPA5, CPED1, CPNE2, CPNE5, CPNE7, CPVL, CR1, CR2, CRB3, CREB5, CREG1, CRIM1, CRIP3, CSF1, CSF1R, CSF2RB, CSF3R, CSGALNACT1, CST3, CST7, CSTA, CTBP2, CTSH, CTSL, CTSW, CX3CR1, CXCL10, CXCL16, CXCL2, CXCL8, CXXC5, CYBB, CYFIP1, CYP2S1, CYRIA, CYTH3, DAB2, DAPP1, DBNDD1, DCHS1, DCLRE1A, DEFA3, DEGS2, DENND5A, DENND6B, DEPDC7, DEPP1, DEPTOR, DERL3, DGKA, DGKQ, DHCR24, DHRS9, DIXDC1, DMKN, DMXL2, DNAI3, DNMT3A, DNPH1, DOK2, DOK3, DPCD, DPP4, DPY19L1, DRAXIN, DSC1, DSCC1, DSEL, DTHD1, DUSP3, DUSP6, DYNLT4, EAF2, EBI3, ECHDC3, ECRG4, EDAR, EEIG1, EEPD1, EFHD2, EFNA5, EGR1, EIF4EBP3, ELL2, ELOVL4, ENC1, ENHO, ENPP4, ENPP5, ENTPD1, EOMES, EPB41L4A, EPDR1, EPHA1, EPHB6, EPHX1, EPHX2, EPS8, ERBB2, EREG, ESAM, ETFBKMT, ETS2, F13A1, F2R, F8, FAAH, FAAH2, FADS1, FADS2, FAM117B, FAM153A, FAM174B, FAM229B, FAM241A, FAM241B, FASLG, FBLN2, FBP1, FBXL16, FBXL22, FCAR, FCER1A, FCER2, FCGR1A, FCGR2A, FCGR3A, FCGRT, FCN1, FCRL1, FCRL2, FCRL3, FCRL5, FCRL6, FCRLA, FCRLB, FEZ1, FFAR2, FGD2, FGFBP2, FGR, FHIT, FHL1, FHL3, FKBP1B, FLNB, FLT3, FLT4, FMO5, FOS, FOSL1, FOXD2, FOXRED2, FPR1, FPR2, FTCDNL1, FXYD2, FYN, G0S2, GAB2, GADD45G, GAL3ST4, GALNT3, GAPT, GAS6, GAS7, GATA1, GATA2, GATA6, GCA, GCNT1, GCNT4, GCSAML, GFI1, GFI1B, GFOD1, GHRL, GJB6, GK5, GLB1L2, GMPR, GNA15, GNAI1, GNAL, GNAQ, GNB4, GNG7, GNG8, GNGT2, GNLY, GNPTAB, GOLM1, GP5, GPBAR1, GPR141, GPR155, GPR160, GPR34, GPR68, GPRASP1, GPRC5D, GPX1, GRAMD1A, GRAP, GSAP, GSTM2, GSTZ1, GZMA, GZMB, GZMH, H1-0, H4C1, H4C2, HAAO, HAL, HAPLN3, HAVCR1, HBA1, HBA2, HBB, HBD, HBEGF, HCAR2, HCAR3, HCK, HDC, HEBP1, HEG1, HEMGN, HES1, HES4, HES6, HGF, HID1, HIVEP1, HK3, HLA-DOA, HLX, HMGB3, HOOK1, HOPX, HOXA5, HP, HPCAL4, HPGD, HPGDS, HRH2, HRH4, HSBP1L1, HSD3B7, ID1, ID3, IFI30, IFNG, IFNGR2, IFNL1, IFT140, IFTAP, IGF1R, IGFBP6, IGFBP7, IGL, IGLL5, IGSF22, IGSF6, IKZF2, IL10, IL13RA1, IL1B, IL1RN, IL23A, IL23R, IL2RB, IL4I1, IL6, IL6R, IL6ST, IL7R, IMPA2, INF2, INPP5A, INSL3, INSR, IRAK3, IRS2, ITGA2B, ITGA6, ITGAD, ITGAM, ITM2C, JAKMIP1, JAKMIP2, JAML, JAZF1, JCHAIN, JUNB, JUP, KANK3, KAT2A, KCNH3, KCNK6, KCNN3, KCNQ1, KCTD3, KDELR3, KDF1, KHDC1, KIAA1671, KIF21A, KIFC3, KIR2DL1, KIR2DL3, KIR2DL4, KIR2DS4, KIR3DL1, KIR3DL2, KLF4, KLF5, KLF7, KLHL3, KLHL6, KLRC2, KLRC3, KLRC4, KLRC4-KLRK1, KLRD1, KLRF1, KLRG1, KMO, L3MBTL4, LAG3, LAIR2, LAMP3, LAMP5, LAPTM4B, LATS2, LDLRAP1, LEF1, LGALS2, LGALS3BP, LGALS9B, LGMN, LGR6, LILRA1, LILRA2, LILRA4, LILRA5, LILRA6, LILRB1, LILRB2, LILRB3, LILRB4, LIM2, LIMK1, LIMS2, LINGO2, LIPN, LIPT2, LLGL2, LMO2, LMO7, LOC102723407, LONRF1, LPCAT1, LPCAT2, LRG1, LRRC25, LRRC43, LRRC75B, LRRK2, LRRN3, LSR, LSS, LST1, LTB, LTBR, LTK, LY86, LY96, LYL1, LYPD2, LYPD3, LYPD6B, LYZ, LZTS3, MAFB, MAL, MAML2, MAN1C1, MANEAL, MAP10, MARCHF1, MARCHF3, MARCKS, MARCO, MARVELD1, MAST4, MATCAP2, MATK, MB21D2, MBOAT4, MCEMP1, MCTP1, MCTP2, ME1, MEF2C, MEGF6, MEST, METAP1D, MFGE8, MFSD12, MFSD2A, MGLL, MGST1, MICU3, MID1IP1, MID2, MILR1, MINDY1, MIXL1, MLC1, MLF1, MLXIP, MMD, MMP28, MNDA, MNT, MORN4, MPEG1, MRPL10, MS4A1, MS4A14, MS4A2, MS4A3, MS4A4A, MS4A4E, MS4A6A, MS4A7, MSC, MT3, MTMR11, MXRA7, MXRA8, MYB, MYBL1, MYBL2, MYC, MYCL, MYO15B, MYO3B, MYO6, MZB1, N4BP3, NAMPT, NAP1L3, NBPF15, NCALD, NCAM1, NCF1, NCF2, NCF4, NCR1, NDFIP2, NDRG2, NECTIN1, NELL2, NEURL1, NFAM1, NFE2, NFKBIZ, NIBAN3, NIPSNAP3B, NKG7, NKX3-1, NLRC4, NLRP3, NLRP6, NLRP7, NME8, NME9, NMNAT3, NMU, NMUR1, NOG, NPM3, NPW, NQO1, NR3C2, NR4A1, NRCAM, NREP, NRIP1, NT5DC2, NT5DC4, NT5E, NTN4, NUAK2, NUDT11, NUPR2, OAF, OLIG1, OPRL1, OSBPL10, OSBPL1A, OSBPL5, OSM, OTOF, OTUD1, OVGP1, OXNAD1, OXT, P2RX1, P2RX5, P2RY13, P2RY14, P2RY2, P2RY6, PADI4, PAG1, PAICS, PALLD, PAM, PAQR7, PARM1, PASK, PATJ, PATL2, PCDH1, PCED1B, PCSK1N, PCSK5, PCYOX1L, PDE3B, PDE4A, PDGFD, PDGFRB, PDIA5, PDK1, PDLIM1, PF4, PFKFB4, PFN2, PGBDF, PGGHG, PGLYRP1, PGLYRP2, PHACTR1, PHGDH, PHLDA2, PHLDB2, PID1, PIF1, PIK3R3, PIK3R6, PILRA, PIM2, PJVK, PKIA, PKIB, PKIG, PLAAT3, PLAG1, PLAUR, PLB1, PLBD1, PLCG2, PLD4, PLD6, PLEK, PLEKHB1, PLEKHF1, PLEKHG4, PLK2, PLK3, PLPP1, PLPP2, PLTP, PLXDC2, PLXNB2, PMEPA1, PNOC, PODN, PODXL2, POFUT4, POU2AF1, POU2F2, PPARD, PPARGC1B, PPBP, PPFIBP2, PPM1J, PPM1L, PPP1R14A, PPP1R14B, PPP1R14C, PPP1R2C, PPP2R2B, PRAM1, PRCD, PRF1, PRKAR1B, PRKCA, PRKN, PRR5L, PRRG2, PRRT1, PRSS23, PRSS3, PRSS57, PTAFR, PTCRA, PTGDR, PTGDR2, PTGIR, PTGS2, PTMS, PTP4A3, PTPN12, PTPRK, PTPRM, PTX3, PYCR1, PYGL, PYHIN1, QPCT, RAB20, RAB27B, RAB31, RAB32, RAB38, RAB3GAP1, RAI2, RALGPS2, RAMP1, RAP1GAP2, RAP2A, RASD1, RASGEF1A, RASGEF1B, RASGRF2, RASGRP3, RASL11A, RASSF4, RBM11, RBM47, RBP7, RCAN2, RCAN3, RCBTB2, RCN3, RDH10, RDM1, REG4, REM2, RETN, RETREG1, RFX2, RGCC, RGMB, RGS10, RGS16, RGS18, RGS3, RGS9, RHCE, RHEBL1, RHEX, RHOBTB3, RHOC, RHPN1, RIC3, RILP, RIN1, RMI2, RNASE2, RNASE6, RNF144B, RNF157, ROGDI, RORC, RPA4, RPL39L, RPRM, RPS6KL1, RTN1, RUBCNL, S100A12, S100A8, S100A9, S100B, S100P, S100Z, S1PR5, SAMD12, SAMD3, SATB1, SCARB1, SCD5, SCGB3A1, SCGB3A2, SCIMP, SCML1, SCNN1D, SCRN1, SDC1, SDR42E2, SECTM1, SELENON, SELL, SEMA4A, SERINC5, SERPINA1, SERPINF1, SERPING1, SERTAD3, SESN3, SETD7, SFRP5, SGCD, SGK1, SGPP2, SGSM1, SGTB, SH2B2, SH2D1A, SH2D1B, SH3BGR, SH3RF1, SHTN1, SIDT2, SIGLEC10, SIGLEC6, SIGLEC7, SIRPB1, SIRPB2, SKAP2, SLAMF6, SLAMF7, SLC11A1, SLC12A6, SLC14A1, SLC15A4, SLC16A10, SLC16A5, SLC18A2, SLC19A1, SLC1A7, SLC22A17, SLC24A4, SLC25A20, SLC2A5, SLC2A6, SLC31A2, SLC35G2, SLC40A1, SLC43A2, SLC46A2, SLC4A10, SLC4A4, SLC7A6, SLC7A7, SLC8B1, SLCO4A1, SLCO4C1, SMAGP, SMARCD3, SMCO4, SMIM24, SMKR1, SMOX, SMPD3, SMPDL3A, SNAI1, SNCA, SNED1, SNN, SNTG2, SNX9, SOAT2, SOCS3, SORT1, SOWAHD, SOX4, SPACA6, SPARC, SPART, SPATA32, SPI1, SPIB, SPIN3, SPINK2, SPINT1, SPINT2, SPMIP8, SPON1, SPON2, SPRY1, SREBF1, SSBP2, ST14, ST3GAL6, ST6GALNAC4, ST8SIA6, STK39, STOM, STRBP, STXBP1, STYK1, SUGCT, SULF2, SULT1A1, SUSD1, SUSD3, SUSD4, SYDE2, SYNGR1, SYNGR3, SYT11, TACC3, TAF4B, TASL, TBC1D4, TBC1D8, TBKBP1, TBX21, TBXA2R, TCEA3, TCEAL2, TCEAL9, TCF4, TCF7, TCL1A, TCN1, TEC, TEKTIP1, TESK1, TEX101, TEX12, TFR2, TGFBR3, TIAM1, TIGIT, TLCD1, TLR2, TLR3, TLR4, TLR5, TLR7, TM6SF1, TMCC3, TMEM121, TMEM123, TMEM14C, TMEM171, TMEM176A, TMEM176B, TMEM220, TMEM244, TMEM255A, TMEM273, TMEM38A, TMEM45B, TMEM8B, TMIGD2, TNFAIP2, TNFRSF10C, TNFRSF10D, TNFRSF13B, TNFRSF13C, TNFRSF17, TNFRSF25, TNFRSF8, TNFRSF9, TNFSF13, TNFSF13B, TNFSF14, TNFSF8, TNIP3, TNK1, TNNC1, TNNI2, TOGARAM2, TOP1MT, TOX, TP53I11, TP53I3, TPBG, TPCN1, TPM2, TPPP3, TPRG1, TPST1, TRABD2A, TRAF3IP2, TREM1, TREML2, TRIB1, TRIP6, TRIQK, TSKS, TSPAN13, TSPAN15, TSPAN2, TSPAN33, TSPOAP1, TTC24, TTC38, TTC9, TUBB4A, TUBB6, TXNDC5, UBE2E2, UBE2F, UCHL1, UNC93B1, UPK3A, USP28, UTS2, VANGL1, VCAM1, VCAN, VIPR1, VIPR2, VIT, VMO1, VNN1, VPREB3, VSIG1, VSIG4, VSTM1, VSTM2B, WASF1, WDFY4, WEE1, WIPI1, WNT11, WNT7A, XCL1, XCL2, XPNPEP2, YPEL1, ZBED3, ZBTB18, ZBTB32, ZC2HC1A, ZDBF2, ZDHHC9, ZEB2, ZMYND12, ZNF101, ZNF134, ZNF165, ZNF256, ZNF273, ZNF28, ZNF347, ZNF35, ZNF365, ZNF385A, ZNF391, ZNF501, ZNF512B, ZNF516, ZNF518B, ZNF551, ZNF563, ZNF57, ZNF577, ZNF595, ZNF600, ZNF684, ZNF711, ZNF717, ZNF776, ZNF844, ZNRF1, ZP3, ZSCAN18, ZSCAN9, ZSWIM1
